Paper: PMC9380321
Gene lists read by software from the paper's tables and supplementary files (Rummagene). Names were converted to human gene symbols, whatever the organism studied; row order is not kept.

Column: 12964_2022_935_MOESM2_ESM.docx-0-Gene_symbol
Genes (8): DCC UNC5C ITGB1 UNC5A ITGB4 ITGA3 UNC5B UNC5D
